Paper: PMC13606228
Gene lists read by software from the paper's tables and supplementary files (Rummagene). Names were converted to human gene symbols, whatever the organism studied; row order is not kept.

Column: v1.xml-Table_3-ASD-Related_Genes
Genes (6): NRXN1, POMT1, SOX18, TAOK2, SAMD11, SYNGAP1

Column: v1.xml-Table_4-ASD-Related_Genes
Genes (16): KANSL1, ATRX, NIPA1, CTNND2, SETDB2, GRM5, ZNF626, SACS, SHOX, MACROD2, DRD1, NRG3, ASMT, ZNF385B, CTNNA3, FBXL13
